Paper: PMC9499805
Source: Rummagene, which extracts columns of genes from supplementary tables. Genes are given as human symbols even where the study used another organism, and not in the table's order.

Column: 4887593.f1.docx-0-Unnamed_0
Caption: Supplementary data to this article can be found in supplementary information  Click here for additional data file
Genes (5): VCAM1 CCL2 SELE IL6 ICAM1
